Paper: PMC10849790 (part 5 of 7)
Source: Rummagene, which extracts columns of genes from supplementary tables. Genes are given as human symbols even where the study used another organism, and not in the table's order.

Column: CPR-57-e13545-s005.xlsx-myoblast1_vs_myoblast2SJ_expres-gene_short_name
Genes (625): TOMM6, RPS15A, NDUFB5, HSPA8, IPO7, TIMM10, YBX1, GPC1, PSMC5, PSMB3, BRD7, ATP5F1B, EIF4EBP1, SET, BRI3, HNRNPAB, COX7B, PAFAH1B1, H3-3B, PSMD2, NDUFS8, RPS29, IMPDH2, RPL23, ADH4, RPL29, ARL1, HNRNPH2, FAU, BAZ1B, GCSH, ENO1, RPS4Y1, SAT1, RPL7A, NDUFA13, RPL30, RAB2A, DYNC1H1, MRPS21, RTF1, SELENOK, RPLP0, NDUFAB1, TMEM223, TCOF1, DDX5, BCAP31, RPS20, TGFB2, RPL34, POLR2L, DKC1, HSBP1, PGK2, HMGB1, MRPS28, CCT6A, NDUFB4, SEC61G, PENK, EIF1, RPL7L1, NDUFB9, ERH, CKAP2, RPL19, ASPM, DUT, BZW2, MRPL23, RPL8, SF3B6, CHMP4B, RPL14, THRAP3, SMARCA5, SRSF7, CD99, EIF4A3, UBE2C, RPL39L, AIMP1, HNRNPU, C22orf39, UBA52, ATP5MJ, MYL12A, RPL35A, PMP22, HDAC2, UQCRHL, PFDN2, RPSA2, EIF3I, EDF1, SPTAN1, COX5A, EIF3E, RPS21, GSPT2, PSMA4, HNRNPA3, TIMM13, TFDP2, MYH10, AURKAIP1, IFT20, SSB, NTMT1, NDUFB8, PIN4, RPS14, ATP5PF, H2AZ1, RPL22, RACK1, SPC25, NPM1, MICOS10, UBL5, NDUFA5, HSP90AB1, PPIB, TOP2A, WDR3, CPLANE2, SPTBN1, SRSF3, RAN, RPL36AL, NHP2, CCNB1, MBNL3, PPP1CA, RPN1, METAP2, SBNO1, PSMA2, PDIA3, NOP56, ATRX, ATP2B1, H3-5, AHSA1, RPL27A, RPL18A, POMP, HNRNPDL, EIF5, RPL26L1, TBL1X, RAB1B, CENPF, KPNB1, CST3, UQCRC1, DLGAP4, ETFA, ARGLU1, RSL24D1, URM1, NOP58, PUM1, ANXA2, RPS7, PPIG, CDCA3, LUC7L3, NDUFS7, GNAI2, CCT5, RPL38, SNRPE, CHURC1, SNAPIN, NUS1, NDUFB6, SLIRP, CDK1, PSMA6, COX17, BRD2, APLP2, RPS16, MRPL9, GHITM, HMGB2, TUBA3E, PFDN6, NDUFB10, TOMM20, HYPK, MAPRE1, SLC25A3, ZNF706, NDUFV2, EIF3A, PPA1, STMN1, EIF2S3, YWHAE, RPS8, CSRP2, RPS11, RPL21, NDUFV3, PGLS, TPX2, LLPH, ANP32B, RPL27, ATP5F1D, PRPF40A, BIRC5, NOP53, PSMB4, HNRNPR, RBMXL1, C1QBP, COL4A1, H2AZ2, PPFIBP1, RPL36, EPRS1, AARS1, CIAO2B, MSN, MRPL28, SNRPD3, DNAJC2, SOD1, PHLDA2, HDGF, CD81, SUB1, COX6C, PSMA3, NMRK2, SNU13, ALYREF, PSMA5, RPL17, PSMC2, CAPZB, NUCLEOLIN, ATP5MF, TXNDC17, ATP5F1C, RPL23A, NDUFA10, EIF3D, NUTF2, COX7C, EEF1D, PSMB2, KPNA2, PNN, RPS6, PSMC3, EBNA1BP2, HSPE1, FTH1, COL1A1, HSP90B1, RPL37A, PFDN5, KARS1, SAP18, BASP1, ACTC1, TPM1, HMGN4, LAP3, PSMD14, GLRX5, EEF1A1, GTPBP4, GTF2A2, ARPC4, GSTM3, KDELR2, ATP5MC3, MATR3, POLR2F, CBX3, TPI1, BTF3, PPIL1, NDFIP1, PSMD7, HNRNPA2B1, DNAJC7, RAD23A, COX7A2, NPM3, FKBP3, HDLBP, ATP5PB, RPL12, RPS13, NAP1L4, EIF3L, GNL3, PSMD4, MRPL44, DSTN, ZC3H15, EIF1AX, NDUFA12, SNX1, SNRNP27, TMSB4X, RBM39, RAB7A, SERBP1, MRPL57, PDS5B, SNRPN, UBE2G2, RPS10, PRPF8, AKAP9, NASP, RBM10, SNRPF, TPT1, NDUFA8, NDUFB3, UQCRC2, TMEM258, NUCKS1, MRPL12, VDAC2, CCT2, ABCE1, PHB1, TNNC2, FUBP1, HSPA9, RPL37, RPS28, CAPZA1, PCNA, TOMM40L, ZNF326, PSMA7, RPS3, ATP6V0C, EIF3G, SDHAF2, PNRC1, RPL3, RALA, NDUFB1, SUMO2, PSMD3, SPCS3, CDKN1B, CLNS1A, SRSF11, PPID, PSMC6, ENY2, ACTG1, CALM2, TCERG1, ITGB1, S100A10, ZNF593, HSP90AA1, RPLP1, SMC2, DNAJC8, HSPD1, UBE2D3, RPS24, VAPB, SNRPB2, TNNC1, FAM133B, GPX4, DBI, NCOR2, UBE2Q1, ATOX1, CACYBP, RPS23, CWC15, SRP14, LMNA, POLR2E, UQCRQ, ATP5MK, ROMO1, TNNI2, EEF2, SSR2, JMJD1C, SIVA1, LBR, TBCA, MRPL40, GNG5, CANX, SH3BGRL, NDUFC2, SMARCE1, MRPL35, FKBP1A, RPL22L1, MICOS13, SMC3, MRTO4, EIF5B, MYF5, PDGFA, PRKAR1A, ATP5ME, RAD21, RNH1, LAMTOR2, RPS12, PRDX1, UHRF1, PHPT1, TCP1, ACTB, MRPL18, YBX3, SFPQ, MDH2, DYNLRB1, RBX1, PSMB1, SVBP, RPS19, ZC3H13, LSM3, GCLM, RPIA, TAX1BP1, SUMO3, CCT8, RPS3A, RPL4, SKP1, TPM2, RPS2, HSPB1, NME2, THOC7, EIF2S2, MRPL51, XPO1, DDX46, DNAJA1, EIF3H, SLC25A6, TRA2B, RALBP1, MRAS, PRELID1, LDHB, U2AF1, MYH9, PTBP1, TIMP2, PPDPF, MCTS1, ACAD9, S100A6, TIMM17B, SPEN, GAPDH, TMSB15B, DDX27, COX5B, BSG, TCF12, PARP1, ILF2, CTSV, PDCD5, CCND1, UBE2N, RPL31, RBM24, SSBP1, DEK, ATP5MC1, PRDX3, TMEM9B, MANF, PPIA, COX6A1, BTF3L4, UQCRB, EIF3J, RPL32, NDUFS3, RAB6A, RPL5, CDH15, PRDX4, RPL6, TOMM7, FGFR4, EIF6, PSMB6, PABPC1, COXFA4, RPS17, CD47, PSMD6, MRPL33, CYCS, RPLP2, COPE, PDIA6, ATOH8, EIF5A2, MAGOH, KPNA4, OTUD6A, PRRC2C, KIF4B, YWHAB, CSNK2A1, RPL9, RPL35, RPS15, UBE2D2, CSNK1A1, SNRPD1, JPT1, NSA2, EIF3M, USP1, PSMD1, PDGFD, BUD31, HMGB3, NDUFS5, IPO5, SAP30, PTP4A2, LYAR, SYNCRIP, NIFK, SURF6, HNRNPA1, ATP5PD, SLC25A5, RBIS, NOP16, MRPL43, UCHL5, NUDT16L1, HNRNPH3, FXYD6, SMDT1, TMED2, RANBP1, EEF1B2, RDX, CDV3, ALDOC, NIP7, TIMM44, PSMB7, CDC5L, ZNF207, ATP1A1, RPL11, RPL10A, ASNS, FDPS, CHCHD10, SPCS1, NDUFB7, DAD1, BZW1, MPC2, SRRM1, VCP, ARPC2, FXR1, HP1BP3, STMP1, ID1, MRPL27, COX4I1, TXN, RPL24, DNAJA2, NDUFA6, NDUFB2, COL5A1, UBR7, GPI, PNISR, UQCR10, RPS27A, CKB, RPL15, MCRS1, ARCN1, TMED10, RPL7, UQCR11, VIM, EIF2S1, EIF3F, MRPS23, MAIP1, RPL13, CAPRIN1, EIF4G2, CALM1, NAP1L1, PSMD12, SEC61B, HINT2, SERP1

Column: CPR-57-e13545-s005.xlsx-myoblast1_vs_myoblast2SJ_expres-label
Genes (17): IFT20, CCT8, DNAJC7, TPM1, CSNK1A1, ARGLU1, KIF4B, TPX2, CAPZB, STMN1, CAPZA1, ATRX, CENPF, EIF1AX, ASPM, TOP2A, PMP22

Column: CPR-57-e13545-s005.xlsx-myoblast1_vs_myoblast3SJ_expres-gene_short_name
Genes (629): TOMM40L, DOHH, TOMM7, COXFA4, BUD31, NDUFV2, RPS15A, COX7C, HDGF, TIMM17B, PDIA3, MRPL9, CSRP2, DNAJA1, HMGN4, CAPRIN1, ZNF706, VIM, FXYD6, CCT2, NDUFB1, NDUFA5, COX6A1, ARCN1, RBM38, NUCKS1, NUDT16L1, SRSF11, TMSB15B, PSMA3, NDUFB6, GHITM, UQCR10, PSMA4, PRDX1, EIF3G, CALM1, HSBP1, DES, ATP5MJ, NUCLEOLIN, SDHAF2, UCHL5, PSMB1, MRPL12, DAD1, RPL15, EIF1AX, RPS19, MRPS26, RPL4, RPL27A, NTMT1, MBNL3, NPM3, RPL27, DDX27, CDC5L, NDUFB5, OASL, DSTN, PRKAR1A, AHSA1, KPNA2, WIPF1, CCNB1, RPS6, COX5B, ATP5F1B, OLA1, RPSA2, RPS28, UQCRQ, HSPB1, GCLM, KPNB1, GTPBP4, RPL23A, GPI, SRSF3, RPL37A, SUMO2, SLC25A5, NDUFB8, PSMD12, TGFB2, UBL5, MRPL28, COX6C, EIF4G2, TNNC1, PTP4A2, RANBP1, ACTA1, MRPL57, ZNF207, LSM3, TNNI1, TBCA, PSMD3, RPS21, YBX3, PNRC1, RPS15, HDAC2, DBI, PPIG, BIRC5, DLGAP4, CSRP1, UBE2F, SVBP, MPC2, RAB7A, PRELID1, SKP1, TIMM44, RPS7, ATP5PD, DKC1, EIF4A3, PABPC1, POLR2L, CENPF, PPIL1, CLNS1A, NME2, ARPC2, PSMD6, YBX1, RDX, TMED2, DNAJA2, CDKN1B, NIP7, UQCRHL, PSMC6, MRPL33, RPS23, LLPH, IFT20, TBL1X, RPS24, PSMB3, RPS20, HNRNPDL, TPM1, MRPL23, USO1, ACTG1, CDV3, RPL8, NCAM1, TIMP2, TMEM9B, PFDN5, ROMO1, UBE2D2, NDUFA10, PARP1, UBE2C, UBA52, SNU13, TNNC2, SFPQ, RPL35A, BAZ1B, RPLP2, EIF3D, HNRNPU, MRPL27, NOP56, ASNS, CD47, ATP5PB, PSMD1, NOP58, HSP90B1, RPL30, COL4A1, ID1, RPS10, PFDN6, C1QBP, MYL11, NDUFS2, SEC61B, PNISR, CHCHD10, MAPRE1, HSP90AB1, NEXN, NDUFA12, TIMM13, HSP90AA1, NDUFB9, ARPC4, RPS17, ACTB, EIF3M, TPM3, SH3GLB1, PSMB4, TNNT2, PSMA2, SSB, SNRPN, MICOS10, RPS3, NPM1, HNRNPR, SET, NIFK, TOP2B, NDUFS4, RBX1, ABCE1, RPL39L, IPO5, NAP1L4, HINT2, EIF3F, MRPS23, BRD7, NHP2, NDUFB10, DYNC1H1, TCF12, GSPT2, PSMB6, CD99, NOP16, RAB6A, JPT1, HNRNPH3, RPL35, URM1, CRYAB, MRPL43, PFDN4, LAP3, RPL17, PGLS, RPS8, MRPL44, APLP2, TXNDC17, COX7B, EIF3E, GLRX3, COX17, PSMC2, CD81, SSR2, PSMD4, NMRK2, PSMB7, NDUFB7, CWC15, NDUFA8, GNL3, CDK1, UBE2N, PPID, RAN, ACAD9, PNN, SOD1, RPL36AL, PHLDA2, DNAJC7, YWHAB, NDUFB3, ATP5F1D, SMC2, DDX5, GPX4, FABP3, EIF3H, TPI1, EBNA1BP2, RALBP1, KPNA4, BIN1, ILF2, GAPDH, RPS3A, SMARCE1, RPL6, COX4I1, PSMB2, BASP1, ZC3H15, CAVIN4, RSL24D1, HNRNPA1, SELENOK, TMSB4X, S100A10, RPL19, BSG, TRA2B, MRPL24, LAMTOR2, PRDX3, GCSH, RBM24, TMED10, SUB1, ATP6V0C, XPO1, HNRNPAB, SNRPD3, COMMD4, UQCR11, SNRPD1, UQCRB, METAP2, ALDOC, BCAP31, PPIB, KARS1, RPS29, RPL24, THRAP3, RTF1, PSMA6, RPL7A, RPL36, U2AF1, EEF1D, RPL12, PSMC3, HSPA9, STMN1, MRTO4, NDUFS3, EIF3J, EEF2, KIF4B, ATP5ME, EIF3A, SPC25, SRP9, CDCA3, SRRM1, HMGB3, RPL22L1, CALM2, IMPDH2, CAPZA1, HYPK, RPL3, PFDN2, LAMTOR5, LUC7L3, PACSIN3, NDUFAB1, TNNI2, ANXA2, ZNF593, SEC61G, FDPS, HNRNPA3, HNRNPA2B1, RPL7L1, FXR1, NUTF2, NUS1, PHB1, OCM2, RPL5, RPL38, PPP1CA, SNRPF, RPL13, PSMD14, EIF5, RPL21, HP1BP3, FAU, ATP1A1, PRPF40A, ATP5MC3, ERH, RPL23, SPCS1, ATP5PF, RPL26L1, HNRNPH2, TCOF1, ENO1, CKB, ASPM, POLR2E, VAPB, ITGB1, COX7A2, RPS14, RPL18A, UHRF1, IPO7, PRRC2C, ADH4, EEF1A2, GSTM3, PDIA6, EPRS1, CHURC1, TFDP2, VCP, MCTS1, YWHAE, MDH2, AARS1, RPS27A, MRPL51, RPL7, COX5A, NDUFC2, THYN1, SERBP1, SMDT1, SPTAN1, PDGFD, LMNA, RACK1, PSMC1, H2AZ1, CST3, ACP1, MYH15, SNAPIN, ATP5MC1, BTF3L4, EIF4EBP1, NDUFA13, MANF, RPL11, FTH1, EIF6, RPN1, EEF1B2, COL1A1, NDUFS5, DDX46, EEF1A1, EIF3L, CCT8, NDUFV3, ATOH8, RPS12, CAPZB, VDAC2, EIF2S1, RBIS, RPS13, CCT6A, TOP2A, TMEM223, BRI3, BRD2, POMP, CACYBP, EIF3I, TUBA3E, LBR, NSA2, FUBP1, ATIC, SAP18, HSPD1, CYCS, H2AZ2, GPC1, EIF5A2, PSMA5, MAIP1, PPA1, MYL1, SNRNP27, ARGLU1, C22orf39, SNRPE, PAFAH1B1, PAIP2B, TOMM20, SRSF7, MDK, TPT1, MAGOH, PMP22, CIAO2B, PSMD2, DEK, ATP5F1C, MT4, TPM2, POLR2I, PHPT1, PPIA, RPL9, THOC7, RPS11, BTF3, PGK2, PDCD5, PENK, MRPS24, MRPS33, MCRS1, TOMM6, NAP1L1, FKBP3, MYH10, AKAP9, PSMC5, AIMP1, MYL12A, DNAJC8, RPL34, SMARCA5, CSNK2A1, UBE2G2, PPFIBP1, HMGB1, ETFA, BZW2, EIF1, PCNA, UBE2D3, CHMP4B, RPL31, GADD45B, RPS16, TIMM10, RPL32, ALYREF, SLC25A6, CANX, FAM133B, ACTC1, MRPL35, TNNT3, RPL29, SSBP1, ATOX1, RPS4Y1, CBX3, TMEM258, NCOR2, SPCS3, RPS2, EIF2S3, MICOS13, RAD23A, H3-3B, STMP1, NDUFS7, MRAS, ZC3H13, SERP1, SLC25A3, NDUFA2, DYNLRB1, HSPE1, SYNCRIP, PSMA7, PPDPF, PSMD7, RPL10A, BZW1, S100A6, H3-5, UQCRC1, SAP30, SH3BGRL, ANP32B, PRDX4, FGFR4, ATP5MK, MRPL18, RPLP0, CCT5, ATP5MF, NOP53, MRPS21, RAB1B, RPL37, TCP1, GADD45A, RNH1, GLRX5, SRP14, ENY2, LDHB, COPE, NDUFB2, FKBP1A, HMGB2, EIF5B, NDFIP1, CDH15, NDUFB4, RPL14, NDUFS8, EDF1, NASP, PSME3IP1, HSPA8, SLIRP, SUMO3, NDUFA6, EIF2S2, RPL22, RPLP1, ANKRD1, PIN4, AURKAIP1, ATRX, SNX1, TXN, UQCRC2, TPX2, DNAJC2, SPTBN1, GNG5, POLR2F, CKAP2

Column: CPR-57-e13545-s005.xlsx-myoblast1_vs_myoblast3SJ_expres-label
Genes (14): TPM1, NCAM1, FXR1, TNNT2, HNRNPDL, KIF4B, ARGLU1, NSA2, TPM3, TOP2A, UBE2C, TPM2, CENPF, ASPM

Column: CPR-57-e13545-s005.xlsx-myoblast1_vs_myocyteSJ_expressi-gene_short_name
Genes (671): HSPA8, UBE2N, RPS6, GSTM3, CCT5, HSP90B1, FTH1, RAD21, PSMC1, CTSV, ACTB, YWHAE, RPL6, RPL32, SLC25A6, TPM2, PDIA6, EEF1A1, S100A10, C22orf39, COXFA4, MRPL18, PSMA5, GLO1, MRPL9, CKAP2, MYL12A, VIM, NDUFV2, PPID, GPC1, SVBP, MRPS21, LSM3, NMRK2, MED28, DYNLRB1, ATP5MC1, PRPF40A, NUDT21, PSMD7, ETFA, TMEM223, EIF2S3, CYCS, GCSH, NUCKS1, POLR2L, RANBP1, EIF5, HNRNPD, DBI, RACK1, DKC1, MRPL43, GTF2A2, MCRS1, NOP58, MRPS24, MRPS11, NDUFS7, RPS2, EIF3L, NDUFA12, SERBP1, DCTN2, TOP2A, ATP5F1C, CANX, TIMM44, SEC61B, RNH1, SNRPF, HSPD1, NDUFA10, HSBP1, UQCRQ, PPP1CA, MPC2, NDUFV3, EIF6, SNRPD3, ATP5PD, ATP5MC3, CALM1, CHURC1, H2AZ1, MRPL57, IPO5, PPIB, RBMXL1, RPL11, NDUFAB1, ZC3H15, SELENOK, HNRNPR, RPS17, KARS1, NDUFB8, BRI3, MRPL24, SPTBN1, BRD7, FAU, MRPL35, POLR2F, RPL35A, NAP1L4, CIAO2B, KPNB1, RAB6A, TBL1X, NDFIP1, CDC5L, EIF2S2, ATOX1, ATP5PB, SNRPE, GTPBP4, PPIA, THRAP3, FDPS, ZEB1, SRP14, RBIS, EBNA1BP2, RPS12, NASP, NIP7, HSPA5, CDKN1B, HNRNPU, RPL7L1, ARGLU1, SOD1, EIF2S1, DDX27, EIF3I, RPL5, SFPQ, UQCRC2, CKB, DDX1, PAFAH1B1, MRPS23, ACO2, CCT6A, TXN, PSMB7, TCERG1, NDUFS3, H3-3B, POLR2E, DOHH, RDX, RAB7A, ATP5MJ, TIMM13, COX5A, EIF3F, NDUFB10, DNAJC8, UQCRHL, SSRP1, RPS3, RPL21, RAB1B, TIMP2, RBM10, SPEN, CALM2, EPRS1, DNAJA2, MAIP1, MRPL51, PFDN4, RPS23, PDIA3, NME2, RSL24D1, POLR2I, CDK1, PPFIBP1, TOMM6, RPS13, COX7C, DDX46, SLIRP, ARPC4, PGK2, RPS14, TOMM20, NDUFB5, RPL27A, PSMB4, BZW2, ATIC, RPS29, MRPL33, HNRNPA3, H2AZ2, ALDOC, SPTAN1, PSMD3, COL1A1, RPL19, TMSB4X, AIMP1, RPL14, NDUFC2, ATP5MK, SKP1, KDELR2, CCT2, MYOG, HNRNPA1, TOMM40L, EIF4EBP1, RPIA, CD99, NDUFB9, TGFB2, PRRC2C, HNRNPAB, TMEM258, EIF3E, EIF4A3, SPCS1, RPL29, EIF1, BSG, ATP5F1D, DYNC1H1, RPL39L, MAGOH, SNRPB2, MCTS1, RPS15, RPLP2, RPL36AL, CDV3, CWC15, JMJD1C, UQCRC1, RBX1, HINT2, UBE2C, SF3B6, NDUFA2, RPS21, RPL23, HDAC2, TAX1BP1, SLC25A3, RPL22L1, IPO7, EIF5B, PSMA2, ACAD9, BCAP31, BZW1, ASNS, ENY2, PNRC1, DNAJC7, KPNA4, PDCD5, SMARCA5, HSP90AA1, THYN1, LLPH, COX17, TUBA3E, SET, LAMTOR2, LSM12, UQCR11, RBM24, SNX1, SRSF7, SUB1, FXR1, HYPK, ATRX, GPX1, CSDE1, EIF3D, NDUFS8, BIN1, MRPL28, WIPF1, PSMD14, NOP53, NTMT1, PSMC5, ANXA2, NDUFB7, MICOS13, PPIG, SSBP1, EIF3A, BRD2, SH3GLB1, RPL12, EIF3H, RPS28, RPL38, AHSA1, ZNF207, GLRX5, AKAP9, UBE2F, HM13, MBNL3, PRPF8, NDUFS4, NOP56, RPL4, GPX4, SEC11A, HNRNPH3, SDHAF2, NDUFB1, XPO1, GNL3, NDUFB3, EIF1AX, PRDX4, PSMD2, RPS15A, ILF2, BUD31, FUBP1, CDC25B, YBX1, RPS7, FKBP3, RPL37A, SH3BGRL, CHMP4B, PPIH, U2AF1, SNRPN, CSNK1A1, EIF3G, TCOF1, TMED10, NDUFA8, EXOSC1, NPM3, RPS24, PCNA, ANP32B, NDUFA5, NDUFB6, EDF1, PFDN5, VAPB, MRAS, SAP18, SNRPD1, GNG5, EEF2, SUMO2, SRSF5, BASP1, ROMO1, HSPE1, BTF3, RPL22, LAMTOR5, PSMC3, IMPDH2, SMC2, UCHL5, RPL18A, NSA2, NUCLEOLIN, RAB2A, SRRM1, RALA, PDGFD, RPL9, PABPC1, TIMM17B, ITGB1, CLNS1A, CHCHD10, RBFOX2, LDHB, AURKAIP1, HNRNPH2, RPS3A, JPT1, HSP90AB1, EIF4G2, ACTG1, ERH, NCOR2, SLC25A5, RPL3, HNRNPDL, NDUFA13, RPN1, DNAJA1, PSMD1, LAP3, CRYAB, PNN, SUPT4H1, MRPL23, IFT20, PSMD12, MYH10, GAPDH, PSMB2, FKBP1A, UBL5, RPS20, RPL34, HDLBP, TMED2, SURF6, APLP2, TPT1, AARS1, C1QBP, TPI1, SMARCC1, TFDP2, SEC61G, TPX2, PPIL1, HMGB3, RAD23A, ABCE1, PFDN6, TMSB15B, ECI1, DSTN, TXNDC17, S100A6, PRPS2, UBA52, PSMA4, NUDT16L1, LUC7L3, PUM1, SPC25, ATOH8, TCP1, RPL17, RPS19, RPL35, SNAPIN, PRKAR1A, RPL23A, SRSF11, RPS27A, PTP4A2, PSMA1, ACTC1, PENK, RPL37, NDUFB4, MATR3, CD47, THOC7, RPL26L1, UHRF1, FGFR4, EIF5A2, UBE2Q1, RPL8, RBM39, PAIP2B, LBR, TNNC2, DBN1, RALBP1, RPL7A, MRPS28, DLGAP4, NDUFS2, RPL30, COMMD4, ATP5PF, GHITM, GSPT2, COX6C, CACYBP, ATP5F1B, RPS8, RPS16, TBCA, ARCN1, CSRP1, LMNA, DEK, ID1, METAP2, MRPS33, HMGN4, NDUFB2, MRPL44, MRPL40, PRELID1, RPL13, GCLM, MAPRE1, PNISR, ATP6V0C, RPL36, ZC3H13, SYNCRIP, RPL10A, ZMAT2, UQCR10, RBBP4, RPS10, TIA1, ADH4, PSMB1, NACA, H3-5, YBX3, ATP1A1, CCNB1, PSMC6, LYAR, NDUFS5, NAP1L1, STMP1, CAPZA2, CAPRIN1, PSMA3, TOMM7, MRPL27, FAM133B, RPL7, PLS3, PSMD4, NHP2, PRDX1, RPS4Y1, ARPC2, LSM5, MYOD1, TNNI2, STMN1, URM1, VDAC2, ARL1, GADD45A, SMC3, RPL31, PSME3IP1, HNRNPA2B1, RPS11, UBR7, BCAS2, IMP4, CDH15, MICOS10, NOP16, PFDN2, GLRX3, YWHAH, PHPT1, SAP30, RPL24, TMEM9B, PIN4, BAZ1B, UQCRB, NPM1, FXYD6, SERP1, SNU13, HMGB2, NUS1, PSMC2, CSRP2, SUMO3, RPLP1, GPI, ZNF706, HSPA9, VCP, PSMB6, RAN, COX7B, SSR2, SSB, UBE2G2, CCT8, TRA2B, CSNK2A1, CAPZA1, NIFK, MRPL12, TIMM10, RPLP0, NDUFA6, EIF3M, PPDPF, CD81, FHL3, HP1BP3, ZNF593, TPM1, SPCS3, HMGB1, PSMB3, EEF1D, PPA1, CST3, DDX5, COPE, NUTF2, EIF3J, CAPZB, RPSA2, ALYREF, HSPB1, UBE2D3, YWHAB, HDGF, ENO1, DNAJC2, COX4I1, OCIAD1, MRTO4, RPL27, MANF, SMARCE1, ATP5MF, TCF12, CCND1, RBM38, PSMA6, EEF1B2, SIVA1, RTF1, SNRNP27, WDR3, MSN, PRDX3, COL4A1, MDH2, ACP1, BTF3L4, ASPM, DAD1, PSMD6, PHB1, CBX3, ATP5ME, SRSF3, POMP, COX5B, COX6A1, PSMA7, PARP1, SMDT1, MRPS26, RPL15, UBE2D2, PGLS, ZNF326, COX7A2

Column: CPR-57-e13545-s005.xlsx-myoblast1_vs_myocyteSJ_expressi-label
Genes (12): TPX2, EIF2S1, SAP30, SMC2, ASPM, RPL13, ZNF706, CSRP2, PRPS2, TPM1, RPS24, PCNA

Column: CPR-57-e13545-s005.xlsx-myoblast1_vs_myotubeSJ_expressi-gene_short_name
Genes (714): NUCKS1, CDH2, RPL12, NAP1L4, SEC11A, ATP5F1B, MCTS1, FTH1, FAM133B, RPS21, EIF3F, EIF3H, PCNA, MED28, CHMP6, MATR3, RDX, CCNB1, RBMXL1, NDUFV3, IFRD1, ABCE1, MSN, THOC7, PSME3IP1, LLPH, NDUFA12, JPT1, CDC5L, XPO1, EIF1, SLIRP, SDHB, RBM10, CCT8, ACAA2, EIF5B, SAT1, SUB1, BAZ1B, UBE2G2, SMDT1, RBBP4, CAPRIN1, C22orf39, PGLS, ZEB1, FKBP1A, TNNT3, EPRS1, RAB24, MRPL44, NDUFB3, TBL1X, PDGFD, RPL15, DYNC1H1, TOMM20, MRPL24, UBL5, FKBP3, HSPA9, METAP2, DNAJC7, UQCR11, TUBB6, ATP5MC3, GADD45G, SKP1, MRPL35, PUM1, SRSF11, ENY2, RPL14, DDX27, YWHAB, NDUFS5, HM13, PDIA6, CD99, COX6C, PNO1, PRRC2C, MRPL23, NDUFA13, BRD2, RPL11, VAPB, MRPL57, UBE2F, EIF3L, SNAPIN, NDUFA5, RNH1, SELENOK, ATOX1, HNRNPA1, PSMB3, C1QBP, PSMB2, HSPE1, LSM3, LSM12, HNRNPU, MICOS13, DDX1, MYMK, ATP5MF, HNRNPDL, RPL37A, TMEM223, RPL7, SERP1, CACYBP, RPL6, EIF4G2, MRPL51, SRP14, NDUFAB1, ITGB1, POLR2L, DDX46, EBNA1BP2, RPS28, RPLP0, NHP2, NDUFB9, LYAR, NDUFC2, PSMA6, AIMP1, ATRX, EXOSC1, ATP5PF, COX7C, DNAJA2, U2AF1, UQCRB, EDF1, CSDE1, RPS10, SSRP1, GPX4, TMEM258, GTF2F2, WIPF1, TMEM9B, ACP1, BCAP31, PPA1, NAP1L1, ATP5F1C, EIF4A3, ENO1, STMP1, RPL13, LAMTOR2, COX7B, MPC2, SNX1, ACAD9, RBM39, SPTAN1, CHMP4B, RPS8, CCT6A, NUDT21, TRA2B, NOP16, EIF4EBP1, SSB, ATP6V1D, PGK2, TNNI1, PSMA2, LUC7L3, SPCS1, DBN1, EIF2S2, RPS3A, CSNK2A1, RBIS, ILF2, CCT5, S100A10, CRYAB, MYL11, COPE, PSMD14, SLC25A5, RPS17, CANX, RPL7A, VCP, GTPBP4, EIF3A, PFDN5, MRPL40, TPI1, IDH3A, RACK1, CHCHD10, RCHY1, LBR, RPLP1, RPL27, ANKRD1, CDH15, IFT20, ARL6IP5, TPM3, RPS3, NPM3, MT4, PSMA3, TCF12, SYF2, RPL35, NASP, ATP6V0C, MRPS33, RPLP2, PSMD6, CWC15, COX6A1, RPS16, FDPS, USO1, RPS7, SSR2, PSMA7, GPI, HNRNPH2, MYL1, GTF2A2, RPS11, GCDH, ZMAT2, RALBP1, RPS2, PRDX3, NDUFS4, EIF6, ACTB, PDHA2, ATP5F1D, TAX1BP1, APC, GHITM, PNRC1, ATP5MJ, DCTN6, RPS14, DCTN2, CAPZA2, NUCLEOLIN, ZNF593, RPL39L, LMNA, NDUFA2, NIFK, RPL35A, ARCN1, SNRPN, ATP1A1, PPIL1, MRPL33, HDLBP, THRAP3, UQCR10, TMT1A, OCIAD1, ADH4, DNPEP, RPL27A, NDUFV2, YBX1, HSP90AB1, SAP30, RPL22L1, KPNB1, BASP1, PAFAH1B1, BRI3, MRAS, UQCRHL, RAB7A, PARP1, DEK, H2AZ2, ALDOC, TIMM10, RAB1B, PSMC5, ARL3, SF3B6, PRDX4, THYN1, AKAP9, MRPL16, ACTC1, CAVIN4, NDUFS3, MAIP1, RPL23A, SUMO3, TNNC1, HNRNPA3, RPL36AL, YWHAE, CSRP2, EEF1D, PSMC6, NOP53, OLA1, UCHL3, NDUFB5, IMPDH2, TXNDC17, SRP9, HSPA8, CST3, EIF3G, UCHL5, TFDP2, UHRF1, KIF1B, RPL36, HNRNPAB, EEF1B2, PSMD12, MRPS23, RPS23, CDKN1B, RBFOX2, MYL9, NDUFB10, RANBP1, SLC25A3, DNAJA1, EEF2, UBE2N, CALM2, MYL12A, CD81, PRPF40A, IPO5, UBE2D2, SRSF3, CD47, RPL34, ERH, MYH10, RPL37, TNNT2, PSMA4, NDUFS8, SUGT1, MRPS21, ZC3H13, TPM1, UBE2D3, PPFIBP1, GSPT2, TNNC2, PTP4A2, ROMO1, MAGOH, ASNS, RPS12, PPIH, PPP1R2, NMRK2, NDFIP1, PLS3, RPL29, RPL8, RPL10A, NDUFS7, SRSF7, CCT2, EIF2S3, RPS15A, NDUFA8, GCLM, SDHAF2, TMSB15B, RPL3, RPL26L1, CIAO2B, LAP3, SVBP, SH3GLB1, ATP5MK, NDUFB1, ATIC, RPL9, DBI, RPS6, EIF3E, PSMB6, HSP90AA1, ATP5PB, GLRX5, HNRNPA2B1, PSMA5, TIMM17B, GRPEL1, SMARCA5, TRIM55, MRPL28, EIF3J, TOMM7, CSRP1, MBNL3, COX7A2, ECI1, CALM1, PRDX1, NUTF2, RPL24, EIF3I, PFDN2, HMGB3, CFL2, HMGB2, RAD23A, AARS1, MYOD1, NCOR2, DNAJC2, PPID, PPIA, CBX3, EIF2S1, BTF3, SNRPF, MRPL9, RPS13, FAU, TIMM13, GADD45A, MANF, RPL7L1, SSBP1, DYNLRB1, ACTG1, TPT1, SPEN, PSMD1, BIN1, TBCA, TIMM44, PPDPF, SAP18, HDAC2, UBA52, CLNS1A, H2AZ1, HYPK, UQCRQ, FXR1, DOHH, BCAS2, PRKAR1A, CKB, POLR2E, RPL18A, POLR2I, EIF3M, SH3BGRL, HSP90B1, ZNF207, RPN1, MRPL18, MDH2, EIF3D, HINT2, UBE2C, MYOG, GADD45B, EEF1A1, TXN, CTPS1, ETFA, LDHB, POLR2C, COX5A, MOB4, BTF3L4, BSG, NOP56, BRD7, TGFB2, RPL32, RPS29, NOP2, TIMP2, FGFR4, RPL22, VIM, ANXA2, GLRX3, GPC1, MRPS26, UBE2Q1, HSBP1, RPL5, NDUFA10, COXFA4, SIVA1, RAB2A, NDUFB4, MYBPHL, VDAC2, RSL1D1, RPL31, PACSIN3, CAPZB, DAD1, ARPC2, RBM38, SNU13, KARS1, ASPM, BZW1, IPO7, PRELID1, PNISR, NTMT1, NSA2, TNNI2, RPL4, DLGAP4, COX5B, DNAJC8, DES, PSMD3, TCP1, RBX1, TPX2, ID1, MRPL43, TCERG1, RPS19, NDUFB7, HMGB1, NUDT16L1, NDUFB6, RTF1, SUPT4H1, PSMC2, COX17, NME2, RPS20, PPP1CA, PSMB7, CYCS, SET, SOD1, RPS4Y1, PDIA3, HNRNPR, RPS15, NACA, PPIG, PIN4, TUBA3E, RAN, ATP5PD, ACO2, CHURC1, UQCRC1, SNRPB2, TMED2, SPTBN1, TOMM40L, HNRNPH3, NEXN, AURKAIP1, KPNA4, CCND1, PDCL3, MRPS11, COX4I1, PNN, ITM2A, COMMD4, SPCS3, RPS24, PDCD5, CTSV, DPY30, MAPRE1, SURF6, RSL24D1, YWHAH, MRPL27, TMED10, EFHD1, PSMD4, SEC61G, NUS1, UQCRC2, COL1A1, ZC3H15, GSTM3, MRPL12, SEC61B, FERMT2, DNAJB2, HDGF, PSMB4, EIF5, UBE2L3, RPL21, TMSB4X, H3-5, RPL23, PFDN4, PSMD2, CNOT9, PAIP2B, FHL3, DSTN, RPL38, PFDN6, DKC1, ZNF706, HP1BP3, RPL30, HSPA5, PRPF8, ATP5ME, FXYD6, GNG5, RAB6A, ADRM1, PHB1, CSNK1A1, IMP4, GAPDH, ATP5MC1, STMN1, WDR3, CAPZA1, ARL1, OAZ1, EIF1AX, ARPC4, HSPB1, RBM24, MRPS24, PSMD7, YBX3, SRRM1, POLR2F, PSMC1, SERBP1, PABPC1, BUD31, SLC25A6, HMGN4, MDK, SNRNP27, PSMB1, PHPT1, BZW2, NOP58, HSPD1, TRIM54, H3-3B, GNL3, ARGLU1, CDV3, SNRPD3, TCOF1, NDUFS2, MRTO4, MCRS1, SUMO2, FABP3, NDUFB8, SNRPE, PSMC3, RPL19, SYNCRIP, SDF2, TOMM6, MICOS10, RPL17, PPIB, NDUFB2, DDX5, URM1, PSMA1, EIF5A2, RPS27A, SMARCE1, NDUFA6, LAMTOR5, PENK, AHSA1, SFPQ, ANP32B, POMP, S100A6, MRPS28, ALYREF, NIP7, NPM1, SNRPD1, RPSA2, ATOH8

Column: CPR-57-e13545-s005.xlsx-myoblast1_vs_myotubeSJ_expressi-label
Genes (10): NEXN, ASPM, TRIM55, TPM3, RPS24, NACA, CAPZB, CCT8, TPM1, HM13

Column: CPR-57-e13545-s005.xlsx-myoblast1_vs_myofiberSJ_express-gene_short_name
Genes (698): PGK2, MICALL1, AKAP9, MYL10, VCP, EDF1, CSRP1, EIF5B, PSMD12, CD47, COX6A1, ECI1, TMED2, CD99, CHMP4B, GLRX5, MICOS10, EEF1A1, SLIRP, ITGB1, JPT1, ENO1, ACAD9, HMGB3, PDIA3, MAPRE1, BZW2, FKBP3, TIMM10, GADD45A, RPL15, TRIM55, RPS15A, FDPS, TOMM7, PLS3, GTF2A2, OTUD6A, RPL38, VDAC2, TMEM258, ILF2, TPM3, CBX3, NDUFS4, MDH2, PDCL3, RBFOX2, SMARCA5, NIFK, GAPDH, ARL1, SLC25A5, DES, NDUFB5, PPIL1, HSPA9, RBM38, DKC1, TOMM40L, UCHL5, PMP22, EIF4A3, HSP90B1, ATP5MF, RPS10, SNAPIN, CALM1, PUM1, CDH2, C22orf39, ACTG1, MPC2, UQCRC1, SUMO3, MYH15, PPDPF, EIF3G, COX4I1, PRPF40A, HNRNPAB, RPS14, H3-3B, EIF3H, NDUFA13, ATOH8, TMED10, ZNF593, PSMD4, EIF4G2, HSPA8, MRPL51, HNRNPA3, PGLS, FAM133B, SRSF3, NPEPPS, NME2, ATP1A1, LSM12, MAGOH, RPL9, RPL36AL, PSMD1, CSRP2, MYMK, ZNF207, FAU, RPL5, TIMM44, IMPDH2, YWHAE, FKBP1A, ATP5PB, TBCA, LDHB, ATP5MC1, ATP5F1B, NDUFB8, GPI, DBN1, HNRNPH2, RBIS, TCOF1, PPFIBP1, KPNA4, AIMP1, ATP5ME, LSM3, MYH10, COX7C, MRPL16, DCTN2, MRPS26, DNAJA1, SFPQ, GNG5, COX17, EEF1D, SSBP1, RPS24, SNRPD3, RPL19, EIF5A2, ZC3H13, GNL3, GCLM, RPS21, ERH, H2AZ2, PSMA1, PHB1, RAB2A, EIF3L, SREBF2, MRPL27, PSMD2, RPL24, TUBA3E, RPSA2, FXYD6, CKB, HYPK, RANBP1, RPLP2, EIF2S3, METAP2, PSMA7, RPS20, FTH1, NUTF2, DOHH, CAVIN4, MDK, NDUFA2, KIF1B, BTF3, RPL37, GSTM3, PAFAH1B1, MRPS21, ATP5MJ, RPL22L1, RPS15, RPL32, RPS16, SF3B6, COX5B, SH3BGRL, CDKN1B, IFT20, SAT1, TAX1BP1, PCNA, PRRC2C, ADRM1, C1QBP, EPRS1, PHLDA2, ARL6IP5, CCDC88C, BTF3L4, PSMA2, VIM, MT4, CCT2, RPS4Y1, RPL12, WDR3, NDUFA6, COPE, EIF3M, SET, MRAS, SMARCE1, RPL29, MCRS1, SOD1, URM1, PPID, HNRNPDL, BIN1, YWHAH, GLRX3, RPL18A, EIF6, MOB4, PNRC1, SERP1, APC, RBM39, NEXN, MCTS1, UBL5, NPM1, MRPS11, CCT8, DNAJC8, PRDX4, UBE2D3, RTF1, STMP1, RPS23, BASP1, NAP1L4, BRD7, MRPL44, ASNS, HMGB2, ATP5F1C, HDLBP, RDX, DDX46, RPL7, MYL9, H2AZ1, FGFR4, RPS13, PHKG1, TOMM20, RPL7A, RPL4, SNU13, HSPE1, S100A10, SDF2, HSPB1, SRSF11, UBE2D2, SMYD1, COX7A2, MYL1, NDUFC2, AHSA1, NDUFV3, DPY30, RPS27A, TNNC1, RALBP1, ADH4, PAIP2B, NDUFS5, RPL34, UBE2N, NCOR2, HDGF, ANP32B, NDUFB4, DDX1, UCHL1, HNRNPR, PHPT1, NDUFS3, RPLP1, TUBB6, BAZ1B, SRSF7, RPL21, UCHL3, SELENOK, HP1BP3, CIAO2B, MRPL57, MRPL23, AURKAIP1, PFDN5, TIMM13, RAB1B, ALDOC, PFDN1, RPL35, THOC7, HNRNPH3, TPX2, MYBPHL, COMMD4, NUS1, GRN, RPL11, MRPL18, COXFA4, PSMB7, MYOZ2, OAZ1, SSB, PDGFD, PDCD5, NAP1L1, HDAC2, RPS3, SNRPD1, GADD45B, MRPL35, POMP, DLGAP4, RACK1, RPL22, SLC25A3, RAN, RPL3, BUD31, PENK, NOP56, SRP9, UQCRHL, NDUFS8, OCM2, EEF1A2, NUCKS1, NCAM1, RBX1, SNRNP27, TXN, SUB1, HNRNPA1, U2AF1, MRPS23, TIMM17B, PSMC2, FERMT2, DNAJC7, NPM3, MRPL40, ROMO1, FUBP1, HSPD1, CHURC1, SAP30, PPP1R2, RPN1, TMEM9B, TMSB4X, CFL2, TGFB2, EIF3F, NSA2, MRPL12, ACO2, RPS19, GADD45G, EEF2, NDUFB2, MRPS33, PRELID1, GCSH, COX7B, BZW1, SPCS1, CALM2, PSMA3, RPS3A, NACA, TRIM54, UBE2C, ANKRD1, TPT1, CCT6A, TNNC2, LMO7, CAPRIN1, RPL23, MRPL24, RPL7L1, POLR2I, NOP16, PSMC6, SYPL2, LLPH, ATRX, GTPBP4, NDUFB7, RPS17, CSNK1A1, EIF3D, NHP2, EIF3A, BRD2, ZC3H15, TMSB15B, NIP7, COL1A1, RPL31, TNNT2, PACSIN3, PSMC1, FABP3, EEF1B2, PSMC5, UQCRB, YBX1, THRAP3, ALYREF, ACTB, PRDX3, PSME3IP1, NDUFB9, PFDN2, RSL24D1, PSMA6, MBNL3, NDUFAB1, MRPL33, EBNA1BP2, XPO1, PPIA, PPIG, RPL35A, SAP18, PNISR, GPC1, SYNCRIP, CHRNG, ATP6V1D, MANF, RPS2, CST3, ARGLU1, SNRNP25, S100A6, CAPZA1, CSNK2A1, TNNI2, COX6C, RPL27, ACAA2, IPO5, VAPB, ZMAT2, MICOS13, LBR, HSP90AA1, NDUFV2, NTMT1, HMGB1, RAB6A, HINT2, PPP1CA, RPL23A, SLC25A6, PNN, NOP53, PTP4A2, DNPEP, EIF1, CDH15, MATR3, ARPC2, IDH3A, NOP58, SERBP1, RPS12, MRPL43, TOMM6, RPL13, MRTO4, IFRD1, EIF2S2, MRPL9, SEC61B, CD81, SPTAN1, HSBP1, UBE2H, USO1, RPS8, SPCS3, ACTA1, ACP1, CANX, STMN1, RPL30, PSMC3, ARCN1, TXNDC17, EIF5, TMEM223, GSPT2, NDUFB3, TPM2, TNNI1, RPL8, RBBP4, NDUFA5, CDC5L, RPL10A, CAPZB, TBL1X, SNRPE, CSDE1, RPL39L, LMNA, PSMB3, ATP5PD, SDHAF2, RPL6, ABCE1, CACYBP, CCT5, FXR1, ATP5MC3, ATIC, HMGN4, PARP1, NDUFB10, ADSL, UBE2G2, PRDX1, NDUFA8, SPEN, AARS1, TNNT1, DNAJA2, PFDN6, SNRPF, SH3GLB1, DAD1, PSMA5, CCNB1, INSIG1, MYOG, PSMB4, PSMA4, RPS7, EIF3I, CDV3, ATP6V0C, RPL17, PPA1, PSMD7, RAD23A, SSR2, RPL14, MVD, CRYAB, DBNDD1, NMRK2, CWC15, MRPS24, EXOSC1, EIF3J, MYL11, POLR2L, LAMTOR2, BCAP31, ZNF706, SYF2, UBE2F, RPS29, UQCRC2, PSMB6, LUC7L3, SNRPN, ITM2A, RAB7A, TPM1, YWHAB, DSTN, PABPC1, RBMXL1, HSP90AB1, SKP1, MSN, PIN4, DMD, BRI3, LAP3, RPS11, EIF1AX, PSMB1, PSMD6, PPIB, MAIP1, TCP1, IPO7, UQCRQ, PSMD14, UBA52, ETFA, RPL36, POLR2E, PRKAR1A, ATP5MK, TNNT3, DDX5, NUDT16L1, NASP, MYL12A, ASPM, ATP5F1D, TRA2B, LAMTOR5, THYN1, RNH1, RPL26L1, SPTBN1, ARPC4, SUMO2, SEC61G, DST, PSMD3, DYNLRB1, UQCR11, EIF4EBP1, SRRM1, TFDP2, ATOX1, NDUFS2, DYNC1H1, HSPA5, CYCS, RPL27A, H3-5, KARS1, RPLP0, NDUFA12, HNRNPU, MRPL28, RPS28, DNAJC2, PSMB2, ANXA2, BSG, HNRNPA2B1, GPX4, CACNG1, TPI1, TCF12, CHCHD10, NDUFB6, RPL37A, NDUFB1, SNX1, SVBP, SMDT1, PFDN4, KPNB1, NDFIP1, EIF2S1, YBX3, POLR2F, DEK, NDUFS7, SRP14, UQCR10, ATP5PF, RPS6, CLTB, GHITM, NUCLEOLIN, ACTC1, TIMP2, COX5A, EIF3E, DBI, NDUFA10, ID1, REEP5, RBM24

Column: CPR-57-e13545-s005.xlsx-myoblast1_vs_myofiberSJ_express-label
Genes (9): LMO7, NCAM1, NACA, TPM3, TPM2, CAPZB, RPS24, ASPM, CCT8
